Paper: PMC7792814
Gene lists read by software from the paper's tables and supplementary files (Rummagene). Names were converted to human gene symbols, whatever the organism studied; row order is not kept.

Column: 00213-2020.nxml--Gene_n_34
Genes (9): DNAI2, RSPH4A, DNAAF11, RSPH9, DNAAF3, DNAH11, DNAI1, MCIDAS, HYDIN
